Paper: PMC10014726
Source: Rummagene, which extracts columns of genes from supplementary tables. Genes are given as human symbols even where the study used another organism, and not in the table's order.

Column: fimmu-14-1107582.nxml--Antibody
Caption: differentiate these immune cells from ILCs. Antibodies used for lineage exclusion are listed in **Table 1**  Flow cytometry antibodies used to identify cells positive for classical immune cell lineage markersCD3CD4CD8aCD14CD15CD19CD20TCR a/bTCR g/dCD33CD34CD203cFceR1aCD79aCD138
Genes (8): CD14 CD19 CD33 CD34 CD4 ENPP3 FUT4 SDC1
